Source: Rummagene, which extracts columns of genes from supplementary tables. Genes are given as human symbols even where the study used another organism, and not in the table's order.

Genes (40): AFP, ALDH1A1, B2M, BPIFC, CALCB, CCN2, COL22A1, COMT, CTSF, CUZD1, DBH, DDC, DGKG, DRD3, DRD4, ESR1, ESR2, FABP12, FAM135B, GAPDH, GPER1, HABP2, LIN28A, LPAR3, MAOA, MAOB, MAP2, MME, MSX1, NANOG, PAX6, POU5F1, SLC18A2, SLC6A3, TAC1, TAC3, TAC4, TDRD10, TH, TSHR
Column: tp201737x2.doc-0-Gene
Caption: Click here for additional data file

Genes (16): BCL11B, DLG4, FOXA2, GFAP, LIN28A, LMX1A, MAP2, NANOG, POU5F1, RBFOX3, SLC17A7, SLC6A3, SOX2, SYN1, TACR1, TH
Column: tp201737x2.doc-1-Antibody
Caption: Click here for additional data file

Genes (8): DPPA2, DPPA5, GDF3, LIN28A, NANOG, PODXL, POU5F1, SOX2
Column: tp201737x2.doc-3-Ensembl_Gene_ID; tp201737x2.doc-3-Associated_Gene_Name
Caption: Click here for additional data file

Genes (251): ABCA12, ADA2, ADAM20, ADH1A, AFP, AGER, AHNAK2, AIFM3, ALX1, AMT, ANKRD29, ANXA1, ANXA3, AOC3, ARHGAP8, ARMC3, ATP8B1, BDNF, BMPER, BPIFC, C10orf105, C11orf87, C1orf53, C1orf94, C4orf50, C9, CABCOCO1, CACNG5, CALCB, CASP5, CCN2, CDCP2, CDKN2B, CDRT4, CECR2, CFC1, CFC1B, CHRNA2, CHST2, CMKLR2, CNFN, CNN1, CNTN5, COL22A1, COL4A4, COLGALT2, CPNE4, CPVL, CRPPA, CRYZ, CTSA, CTSF, CTSZ, CUZD1, CXCL2, DBX1, DGKG, DHH, DIO3, DMKN, DNAJB13, DUOX1, ECHDC3, EPS8, ERICH5, ETV5, EVX1, F5, FABP12, FAM135B, FOS, FOXA1, FOXD4, FOXD4L1, FRAS1, GAL3ST1, GBA1, GDF6, GIPC3, GJB5, GLIPR1, GPR149, GPX7, GSC2, H2AC6, H4C8, HABP2, HBEGF, HCLS1, HES5, HHIP, HLA-DQB1, HLA-DQB2, HPS3, HRH2, HS3ST2, HTR6, IAH1, IFIT3, IGSF10, IL1RAP, IL7R, IMPG2, IRAG1, IRF8, ITGB3, ITK, KCNK12, KCNK15, KCNS2, KLKB1, KLRG2, KRT19, LCTL, LEKR1, LMCD1, LMNTD1, LMNTD2, LPAR3, LPCAT2, LRRC66, LRRC8C, MAP1LC3A, MAPK15, MESP2, MOCOS, MPIG6B, MPZ, MS4A8, MT1G, MYO3A, NAIP, NAP1L5, NCEH1, NEFH, NETO1, NEUROG1, NIPAL2, NNAT, NR3C2, NUPR2, NWD1, OMG, OR2W3, OSTF1, OTP, PAPPA, PAX5, PAX8, PCDHA11, PCDHGB1, PCDHGB7, PCDHGC3, PCSK6, PDGFB, PGPEP1L, PI16, PIRT, PLB1, PLCH1, PLCZ1, PLEK, PLK2, PLPP2, PMFBP1, PNMA3, PNPO, POU3F1, PRELP, PROKR1, PRRX2, PRSS16, PTX3, RAB20, RAB32, RAMP1, RBP4, RCAN1, REM1, RGCC, RGS5, RHBDL3, RIPOR3, RNF212, RPE65, RRAD, RXFP2, S100B, SALL3, SCGB1A1, SCRG1, SDSL, SEC14L5, SERPINF2, SH3D19, SHE, SLC17A6, SLC22A14, SLC22A2, SLC32A1, SLC34A2, SLC6A5, SLC7A8, SLFN5, SLITRK2, SMCO3, SNAI3, SPATA13, SPATA21, SPMIP8, SPP1, SPRY4, ST14, STPG4, STYK1, SYNM, SYT10, TAC1, TACR1, TACR2, TAS2R3, TDRD10, TEK, TFF3, TGFA, THBS1, THNSL2, THRSP, TMEM132B, TMEM132C, TMEM215, TMEM37, TMPRSS15, TNFRSF10A, TNFRSF11B, TRIM58, TRPV5, TSHR, TTC6, TTPA, TYW3, UAP1L1, VGF, VSTM1, WT1, XKRX, ZC3HAV1L, ZNF441, ZNF596, ZNF728, ZNF835
Column: tp201737x2.doc-4-Ensembl_ID
Caption: Click here for additional data file

Genes (253): ABCA12, ADA2, ADAM20, ADH1A, AFP, AGER, AHNAK2, AIFM3, ALX1, AMT, ANKRD29, ANXA1, ANXA3, AOC3, ARHGAP8, ARMC3, ATP8B1, BDNF, BMPER, BPIFC, C10orf105, C11orf87, C1orf53, C1orf94, C4orf50, C9, CABCOCO1, CACNG5, CALCB, CASP5, CCN2, CDCP2, CDKN2B, CDRT4, CECR2, CFC1, CFC1B, CHRNA2, CHST2, CMKLR2, CNFN, CNN1, CNTN5, COL22A1, COL4A4, COLGALT2, CPNE4, CPVL, CRPPA, CRYZ, CTSA, CTSF, CTSZ, CUZD1, CXCL2, DBX1, DGKG, DHH, DIO3, DMKN, DNAJB13, DUOX1, ECHDC3, EPS8, ERICH5, ETV5, EVX1, F5, FABP12, FAM135B, FOS, FOXA1, FOXD4, FOXD4L1, FRAS1, GAL3ST1, GBA1, GDF6, GIPC3, GJB5, GLIPR1, GPR149, GPX7, GSC2, H2AC6, H4C8, HABP2, HBEGF, HCLS1, HES5, HFE, HHIP, HLA-DQB1, HLA-DQB2, HPS3, HRH2, HS3ST2, HTR6, IAH1, IFIT3, IGSF10, IL1RAP, IL7R, IMPG2, IRAG1, IRF8, ITGB3, ITK, KCNK12, KCNK15, KCNS2, KLKB1, KLRG2, KRT19, LCTL, LEKR1, LMCD1, LMNTD1, LMNTD2, LPAR3, LPCAT2, LRRC66, LRRC8C, MAP1LC3A, MAPK15, MESP2, MOCOS, MPIG6B, MPZ, MS4A8, MT1G, MYO3A, NAIP, NAP1L5, NCEH1, NEFH, NETO1, NEUROG1, NIPAL2, NNAT, NR3C2, NUPR2, NWD1, OMG, OR2W3, OSTF1, OTP, PAPPA, PAX5, PAX8, PCDHA11, PCDHGB1, PCDHGB7, PCDHGC3, PCSK6, PDGFB, PGPEP1L, PI16, PIRT, PLB1, PLCH1, PLCZ1, PLEK, PLK2, PLPP2, PMFBP1, PNMA3, PNPO, POU3F1, PRELP, PROKR1, PRRX2, PRSS16, PTX3, RAB20, RAB32, RAMP1, RBP4, RCAN1, REM1, RGCC, RGS5, RHBDL3, RIPOR3, RNF212, RPE65, RRAD, RXFP2, S100B, SALL3, SCGB1A1, SCRG1, SDSL, SEC14L5, SERPINF2, SH3D19, SHE, SLC17A6, SLC22A14, SLC22A2, SLC32A1, SLC34A2, SLC6A5, SLC7A8, SLFN5, SLITRK2, SMCO3, SNAI3, SPATA13, SPATA21, SPMIP8, SPP1, SPRY4, ST14, STPG4, STYK1, SYNM, SYT10, TAC1, TACR1, TACR2, TAS2R3, TDRD10, TEK, TFF3, TGFA, THBS1, THNSL2, THRSP, TMEM132B, TMEM132C, TMEM215, TMEM37, TMPRSS15, TNFRSF10A, TNFRSF11B, TRIM58, TRPV5, TSHR, TTC6, TTPA, TYW3, UAP1L1, VGF, VSTM1, WT1, XKRX, ZC3HAV1L, ZFHX3, ZNF441, ZNF596, ZNF728, ZNF835
Column: tp201737x2.doc-4-Symbol
Caption: Click here for additional data file

Genes (34): CALB1, CCN3, CRH, DLX1, EPHA7, GABRA1, GABRA5, GABRG2, GDA, GLRA2, GPR88, HS3ST2, HTR2C, MAL2, MEF2C, MYT1L, NEUROD6, NPAS4, NTS, PCSK2, PGM2L1, PLCXD3, PRDM8, SATB2, SCG2, SLA, SLC12A5, SLC17A6, SNAP25, SSTR2, STMN2, SYT1, TENM2, VIP
Column: tp201737x2.doc-5-Ensembl_Gene_ID
Caption: Click here for additional data file

Genes (33): CALB1, CRH, DLX1, EPHA7, GABRA1, GABRA5, GABRG2, GDA, GLRA2, GPR88, HS3ST2, HTR2C, MAL2, MEF2C, MYT1L, NEUROD6, NPAS4, NTS, PCSK2, PGM2L1, PLCXD3, PRDM8, SATB2, SCG2, SLA, SLC12A5, SLC17A6, SNAP25, SSTR2, STMN2, SYT1, TENM2, VIP
Column: tp201737x2.doc-5-Associated_Gene_Name
Caption: Click here for additional data file

Paper: PMC5416680
